Source: Rummagene, which extracts columns of genes from supplementary tables. Genes are given as human symbols even where the study used another organism, and not in the table's order.

Genes (110): A2M, ABCB6, AHNAK, ALDH3A1, ALOX5AP, ALPL, AMBP, APOBEC3B, AQP9, ASPRV1, ATOH8, BCL2A1, BCL2L14, C1QC, CA12, CA2, CBX4, CCL18, CCL2, CCL7, CCNL2, CD34, CD53, CDA, CDC25A, CDH2, CEACAM1, CLEC4D, CNTN2, CRY2, CRYAB, CSF2RB, CTSE, CXCL16, CYP19A1, CYP1A1, DMBT1, DNAAF1, DSPP, DUSP1, ENG, EVI2B, F5, FCER1G, FCGR3B, FGF21, FOS, FOSB, FOXD1, GADD45B, GAS6, GLDN, GNG11, GPR65, GPR84, GPX2, HBA1, HBA2, HBEGF, HCST, HS3ST3A1, IFITM1, IL1B, IRF7, ISG15, JUN, KBTBD12, LCN2, MAP2K6, MMP1, MMP10, MMP14, MMP8, NDST1, NEBL, NES, NEUROG2, NFATC4, NR4A1, OAS1, OASL, OLR1, PDGFB, PDIA4, PER1, PGF, PKLR, PMM2, POU2AF1, RBP4, RCAN1, RGS18, RRAD, S100A12, S100A2, S100A9, SAA1, SACK1D, SELENBP1, SERTAD1, SLAMF7, SLC4A11, SPI1, SST, TBX2, TEF, TMEM40, TRIM29, TUBA1A, TWIST2
Column: 11356_2021_17321_MOESM5_ESM.docx-0-Mutual_genes
Caption: The design of our study is presented in Fig. **1**  Supplementary file5 (DOCX 18 KB)

Genes (83): A2M, ABCB6, ALDH3A1, ALOX5AP, ALPL, AMBP, APOBEC3B, AQP9, BCL2A1, BCL2L14, C1QC, CA2, CBX4, CCL18, CCL2, CCL7, CD34, CD53, CDA, CDC25A, CDH2, CLEC4D, CNTN2, CRY2, CRYAB, CSF2RB, CXCL16, CYP19A1, CYP1A1, DSPP, DUSP1, ENG, EVI2B, FCER1G, FCGR3B, FGF21, FOS, FOSB, GADD45B, GLDN, GPR65, GPR84, GPX2, HBA1, HBA2, HBEGF, HCST, IFITM1, IL1B, IRF7, ISG15, JUN, LCN2, MAP2K6, MMP1, MMP10, MMP14, MMP8, NDST1, NES, NEUROG2, NFATC4, NR4A1, OAS1, OASL, OLR1, PDGFB, PER1, PGF, POU2AF1, RBP4, RCAN1, RGS18, S100A12, S100A9, SAA1, SLAMF7, SLC4A11, SPI1, SST, TEF, TUBA1A, TWIST2
Column: 11356_2021_17321_MOESM6_ESM.docx-0-node_name
Caption: using Cytoscape (Fig. 3A). The top 10 ranking hub genes were as follows: IL1B, CCL**2**  Supplementary file6 (DOCX 29 KB)

Paper: PMC8590527
